Paper: PMC9832780
Source: Rummagene, which extracts columns of genes from supplementary tables. Genes are given as human symbols even where the study used another organism, and not in the table's order.

Column: 40104_2022_808_MOESM1_ESM.docx-0-Unnamed_0
Caption: Table 9. The complete gene expression data is presented in the supplementary materials (Tables S**1**)  Additional file 1: Table S1. The effects of dietary treatment on the expression of nutrient transporters, immune markers and tight junctions in pigs duodenum, jejunum and ileum
Genes (17): CCK CLDN1 CLDN3 CXCL8 DIO1 FABP2 IL10 IL6 MUC1 MUC2 NPY PYY SLC15A1 SLC2A2 SLC2A5 TLR4 TXNRD1

Column: 40104_2022_Article_808.nxml--Item
Caption: Differentially expressed genes are presented in Table **9**  The effects of dietary treatment on the expression of nutrient transporters, immune markers and tight junctions in pigs duodenum, jejunum and ileum (least-square mean values ± SEM)Basal2DuodenumIL17aTLR4JejunumSLC15A1FABP2SLC2A2IleumMUC2DIO1
Genes (6): DIO1 FABP2 MUC2 SLC15A1 SLC2A2 TLR4
